Source: Rummagene, which extracts columns of genes from supplementary tables. Genes are given as human symbols even where the study used another organism, and not in the table's order.

Genes (5): BAG6, C6orf47, CLIC1, GPANK1, PRB3
Column: v1.xml-Table_1-Group

Paper: PMC13611135
